Paper: PMC5412465
Gene lists read by software from the paper's tables and supplementary files (Rummagene). Names were converted to human gene symbols, whatever the organism studied; row order is not kept.

Column: ijms-18-00885.nxml--Gene_Symbol
Caption: pigs fed Diet 2, of which 13 genes were up-regulated and 22 were down-regulated (**Table 2**)  Genes differentially expressed in the skeletal muscle of finishing pigs fed a lysine-excess vs. a lysine-adequate dietDown-regulated genesALKBH7AMD1CFAP20CFDCHORDC1CLCA2CNTFRDNAJA1ERLEC1HOXA4HSP90AA1HSPH1LCLAT1ME1MFAP3MORF4L2SERP1SLC9A2TMCO6UBE2D2UBTD1ZMAT5Up-regulated genesCHIT1CHSY3CNTROBCXCR6DBX1DND1GPR182H1FOOLGALS13MYO5BPDCLXKR4ZNF181
Genes (35): ALKBH7, CNTROB, CNTFR, HSP90AA1, ACKR5, DNAJA1, MYO5B, SLC9A2, UBE2D2, ZNF181, ME1, MFAP3, LCLAT1, CFD, CLCA2, MORF4L2, ERLEC1, CHSY3, H1-8, UBTD1, CHORDC1, AMD1, HSPH1, PDCL, CXCR6, TMCO6, LGALS13, ZMAT5, DBX1, DND1, CFAP20, SERP1, XKR4, CHIT1, HOXA4
